Source: Rummagene, which extracts columns of genes from supplementary tables. Genes are given as human symbols even where the study used another organism, and not in the table's order.

Genes (17): CASP6, CASP8, CASP9, GPX4, GSDMA, GSDMB, GSDMC, IL6, NLRC4, NLRP1, NLRP2, NLRP3, NLRP6, NLRP7, NOD1, NOD2, PJVK
Column: Table2.docx-0-Genes
Caption: Click here for additional data file

Genes (17): BAK1, BAX, CASP1, CASP3, CASP4, CASP5, CHMP2A, CHMP2B, CHMP3, CHMP4A, CHMP4B, PLCG1, PRKACA, PYCARD, SCAF11, TIRAP, TNF
Column: Table2.docx-0-Genes_1
Caption: Click here for additional data file

Genes (16): CHMP4C, CHMP6, CHMP7, CYCS, ELANE, GSDMD, GSDME, GZMB, HMGB1, IL18, IL1A, IL1B, IRF1, IRF2, TP53, TP63
Column: Table2.docx-0-Genes_2
Caption: Click here for additional data file

Paper: PMC9485603
